Paper: PMC10622969
Gene lists read by software from the paper's tables and supplementary files (Rummagene). Names were converted to human gene symbols, whatever the organism studied; row order is not kept.

Column: pnas.2307593120.sd06.xlsx-CLL_aggressive-Hostgene_coding_gene
Genes (11): COQ7 PRKCB SERINC1 COA1 DHRS7B TRIM4 NCR3LG1 ZNF846 ZNF195 GNGT2 ZNF124

Column: pnas.2307593120.sd06.xlsx-CLL_indolent-Hostgene
Genes (9): COA1 TMEM101 PRKCB ZNF721 DHRS7B NATD1 NCR3LG1 ZNF195 TRIM4
